Paper: PMC3170664
Source: Rummagene, which extracts columns of genes from supplementary tables. Genes are given as human symbols even where the study used another organism, and not in the table's order.

Column: nihms290942.nxml--Unnamed_0
Caption: genes going both up (7 genes; P=2.6E-02) and down (7 genes; P=2.4E-02) at D4 (**Table 2**)  Expression and confirmation of ASD-candidate genes during differentiationA2BP1AHI1AUTS2*CACNA1CCADPS2CNTNAP2CYFIP1DHCR7EN2FMR1FZD9*GABRB3GRIK2LIMK1*MECP2METNLGN3NLGN4XNRXN1OXTRPLAURPRKCB1PTENRELNSERPINE1SHANK3SLC25A12SLC6A4TSC1TSC2UBE3A
Genes (28): GRIK2 OXTR TSC1 CADPS2 RBFOX1 CYFIP1 GABRB3 PRKCB SLC25A12 NLGN4X UBE3A SLC6A4 MECP2 PLAUR NLGN3 SHANK3 CACNA1C SERPINE1 DHCR7 TSC2 MET EN2 FMR1 PTEN RELN AHI1 CNTNAP2 NRXN1
